Paper: PMC11288863
Source: Rummagene, which extracts columns of genes from supplementary tables. Genes are given as human symbols even where the study used another organism, and not in the table's order.

Column: DataSheet_1.pdf-1-Unnamed_0
Genes (9): CCR4 CCR6 CD19 CD4 CD69 CD8A IL7R ITGAE PTPRC

Column: DataSheet_1.pdf-2-CCR10
Genes (5): CCR7 CXCR3 CXCR5 FOXP3 IKZF2

Column: DataSheet_1.pdf-3-Specificity
Genes (15): CCR10 CCR4 CCR6 CCR7 CD19 CD4 CD69 CD8A CXCR3 CXCR5 FOXP3 IKZF2 IL7R ITGAE PTPRC
